Paper: PMC11387477
Gene lists read by software from the paper's tables and supplementary files (Rummagene). Names were converted to human gene symbols, whatever the organism studied; row order is not kept.

Column: 41467_2024_52297_MOESM5_ESM.xlsx-PV_Regional-Unnamed_13; 41467_2024_52297_MOESM5_ESM.xlsx-BothdatasetsFinal-GeneSymbol_1
Genes (182): ALB SIRPA ERC2 SLC30A3 UNC13A THOP1 PTPRN2 PCLO NDUFS3 PACSIN2 INPP4A UQCRB HPCA CAMK2A THY1 WDR47 PPP3R1 VPS26B VAMP2 DLGAP1 LAP3 RPS3A VSNL1 AP3M2 PTK2B SPR CACNA2D3 CLSTN1 ADAP1 SMAP2 CPLX2 RAP2B DLG3 ATP5PF DLG2 CEP170 PALM STUB1 OLFM1 STX1A PSMC6 FXYD7 CLINT1 KCTD16 TXN MPC1 DYNLL2 EPHA4 GPM6A NPTXR EHD3 TMEM14C TUBB3 CACNG8 AP2M1 DLG1 ACTR10 EIF4A1 ANXA7 NUCLEOLIN SLC8A1 OSBPL1A RHEB CADPS AGFG1 ABLIM2 RALA CORO1B DMXL2 CTTN BPNT1 IQSEC1 PRKCB NRGN GRIA2 UQCR10 GPHN SYNGAP1 RAB10 GAD1 CDC42BPB PLCB1 CRIP2 NUMBL RPS5 SYNPO RPLP0 DNAJC11 PAK2 ELAVL1 MFF AFG3L2 OXCT1 PPP3CB RNPEP AP2S1 DBNL CD81 CYC1 SNX12 NCS1 CD200 PRKACA SLC2A3 PSAT1 PPP1R2 CHCHD3 PPP2R5C KRAS CLTB GSK3B RPS4X DBN1 TTYH1 SNPH IQSEC2 RPS16 ETFDH ANKS1B HSD17B4 LYPLA2 PCDH1 TJP2 PTK2 MOB4 DMTN TARDBP OPCML PPP2R5E TUBB2A SAR1A NEBL YBX1 NECAP1 STMN1 RAB5A GRIN1 GNG3 VIM COX5B GRM3 PREP AP3B2 GDAP1L1 KARS1 SLC17A7 PIP4K2B NEFM CSNK1A1 VAT1 SLC1A2 TMCO1 CMAS SRC SAMHD1 PI4KA GNA11 TFG COX6B1 RIMS1 SLC32A1 GABBR2 C2CD4C SYT1 BSN CNRIP1 RAB12 MIF CALB1 GRPEL1 RPH3A PIP5K1C SV2B UQCRH MAP2 TPP2 PCBP3 IGSF8 CEND1 PDK2 HNRNPDL DLGAP3

Column: 41467_2024_52297_MOESM5_ESM.xlsx-Human_Brain_Regional_Study-Unnamed_1
Genes (736): FRRS1L PPP2CA RNPEP TFAM SLC16A1 SIRT5 TFG TLN1 FGA RPS3A RAP2B LIMS1 ERC2 SCYL1 PFKFB2 NUDCD3 TECPR1 LMAN2 DMXL2 KARS1 SEPTIN10 H2AC21 PLIN3 ANXA2 DST CAT CSNK1E HBA1 DLGAP3 SMAP2 PPP2R5E CSNK1A1 PLCL1 MOB4 TARDBP GLRX5 AHNAK2 CACYBP HSPE1 SST SGTB PLXNA1 HP TARS1 SLC25A12 SYN3 TUBB6 IARS1 PSMF1 UQCRB DLG3 SEMA4D GCA SIRPA KRT9 MFF ENOPH1 EIF4A1 NEBL DHRS7 CNRIP1 PPP1R2 COMT TBCC PPP3R1 DYNLL2 SHANK3 PIP5K1C CNTN2 NT5DC3 PPFIA3 PSAT1 ASAP1 NEGR1 SLC30A3 PANK4 RETREG2 ACSF2 GNPDA2 RALA PRXL2A GRM3 KRT222 TIGAR TNC DYNC1H1 SYT2 CRIP2 MLEC SORBS2 ASMTL MPC1 OPA1 STT3A CLIC1 KIAA1217 SLC25A46 NENF FECH AKAP12 SCAMP1 CYC1 SLC27A1 SYT12 KIAA0513 LAMA5 NCKAP1 NDUFB5 AUH OSBP PPP2R5D TMCO1 PRKACA ABHD12 BDH2 ME2 WIPF2 DMTN SAMHD1 CTNND1 PPIF STOM MIF RAB5A LY6H SERPINA1 ABLIM2 AFG3L2 ACACA RABEP1 FKBP8 KCNMA1 PPP2R5C H2AZ1 RAB10 UBA2 TMEM163 SCN2B BCL2L13 SACM1L ATP1B3 DYNLL1 CTTN ENDOD1 VASP LYRM7 PGM3 CD63 SNAP29 ADAR DIRAS2 CRACDL KRAS IRGQ GAD1 DPP10 GPHN HDHD3 ANXA7 BCAP31 STUB1 LRRC57 SLC8A2 FXYD7 SULT4A1 SGIP1 UTRN DLGAP4 AP1M1 VSNL1 SNX30 PSMC6 ITM2B TBC1D10B VCAN AGPAT5 VAT1 SNX5 KRT2 PAK3 FTH1 CACNG8 FGB PTPRN2 PPP3CB BRK1 AIFM1 CHMP5 EPHA4 GGA3 ADAM22 PCBP3 ACTN2 NAGK EIF2S3 CORO1A SRRT NHERF1 TXN ARHGEF6 NEFH LARP1 STXBP1 SLC25A27 PTMS RAC3 FBLN1 CSNK2A2 PCCA IGSF8 BKGD BLVRB NUMBL FN3K ITPKA HMGCS1 NRN1 GPD1L RFTN1 GSK3B CEP170 LRRC59 RPL36 FGF12 RPL10 TRIM3 NUDT21 NUDT5 ESYT1 PSPC1 SMPD3 LGALS3 RANGAP1 RIMS1 KCTD16 ADGRL1 TMPO SYNE1 BAG3 CEND1 NUDT2 GNAZ ABR MT-CYB NDUFA11 ACSL1 NDUFA5 FMNL2 RPL18A REEP1 RPA3 GMPS HP1BP3 CRAT TECR H1-3 ATP6V1D ABI2 DIRAS1 ACYP1 USP46 CIRBP BPNT1 PACSIN1 AP3B2 PPM1B WDR7 NEFM TBCE SYNGAP1 CA4 GRIPAP1 PRXL2B SH2D5 PPP2R5B ACAD9 PIP4K2B KRT1 LLGL1 GC PRRT3 LAMP2 GRSF1 GSTM2 DPP3 ZC2HC1A SYT7 RPN2 PHACTR1 CACNB3 RGS6 PUF60 S100B NDUFS6 HPCA ADSS2 LMNB1 SH3GL1 SPR ATP6AP2 ETFDH ALDH1A1 CACNG3 PYM1 GRIA1 WDR13 CD81 MT-ND4 NDUFA6 TGOLN2 PSME1 SLC4A1 TOM1 MARK2 PLXDC2 AP2S1 CP EHD2 PEX5L PFDN5 CDC37 COX5B APC MYEF2 GNG4 CLINT1 MTAP RHEB PGAM2 HSPB8 SNX4 CD200 FLNA RNASE1 DNAJB11 WDR47 GNG5 DLST COL1A1 AQP1 CARMIL2 PURA APOH RPS13 ADAP1 ANKS1B CUL1 GRM2 SNX12 SLC4A10 DBNL NFU1 CRKL APRT PARP1 PRRT2 EXOC2 LINGO1 THY1 PTPRS IQSEC1 TPP2 UBAP2L AVL9 SYNPO RPS26 RPL9 NUDT4 ELAVL1 MT-ND1 ACYP2 BRI3BP RAB12 NCK2 SLC2A3 FXYD6 RYR2 FBXL16 EPB41L3 THOP1 SAR1A TSG101 RPL23A CMAS SLC32A1 GSS SRPK2 PFDN6 PMVK SCG2 SNU13 PITPNB SCAI ACTR3B SYAP1 CEP41 ANKFY1 TPP1 SLC17A7 RAB3B XRCC6 AP3M2 CHN1 ACTR10 AIMP1 SLC1A2 S100A13 CALM1 RPS11 METAP2 DDRGK1 CD44 ARMC10 G6PD COL6A3 KRT10 RAB6B NMT1 YLPM1 KIAA1549L GABBR2 DDX17 AGL CADPS DLGAP1 CALB1 CARMIL1 HPX EIF3J PDPK1 FAF2 FLNB SCFD1 FABP5 NEDD8 TCEAL5 CAMK2A USP7 SDHC PRMT5 UQCR10 CROCC MT3 TMEM14C PAK2 C2CD4C BPHL EFEMP1 SLC25A5 ATXN2L MICU3 PALM FAH RPL23 EVL ERLIN2 RAB11FIP5 EIF3G C3 SNX2 GRPEL1 COX7A2L FUBP1 OSBPL2 LCMT1 SRGAP3 PLCD1 G3BP2 PKP4 GET3 XPO1 GRIN1 PLCXD3 ECHDC2 AP2M1 EHD3 MATR3 DPYSL5 PRKCB CORO1B SUB1 EMC1 PIK3C3 TPM2 KPNA3 GDAP1L1 ATP5F1D OXCT1 DNAJC11 ATG4B MMUT OGFR CEP170B RPH3A ARFGEF3 METTL26 GAP43 GNA11 RAP2A CDC42SE2 SUMO2 MAGI2 GM2A NME1 PPP1R9A MSN ATP2B3 TMX4 HOMER1 VPS11 PLXNB1 MAP1LC3B2 RANBP2 HSD17B4 TBC1D17 PRKAG1 ACAN MICOS13 SCN2A STMN1 TWF2 MECP2 TNIK NDUFS3 MRTFB COX6B1 PI4KA CNKSR2 SERPINB9 NLN KYAT3 NECAP1 RPL5 ATP5MJ EXOC8 OSTF1 CDS2 PDHX FTL ATP5PF TUBAL3 ESYT2 SV2B C2CD2L A2M PC SYT1 FARSA HNRNPC CYFIP2 CADPS2 CMTM5 WDR44 SCN1A NDUFS4 RPTOR RPS5 PCDH1 CAPG EPHB2 VPS26B LAP3 EPDR1 HAPLN2 EIF4G1 FAHD2A ORM1 GNG3 SEC16A CNTNAP1 LASP1 PIK3R1 HMGB1 UQCRH FGG UNC13A SPRYD4 NUCLEOLIN CYRIB DNAJA4 CHCHD3 RMDN1 PTGR2 PREP GIGYF2 RPS4X NPTXR DYNC1LI2 STRN3 CHMP1A GFUS NRGN TUBB3 UGGT1 EXOC3 ABCD3 VGF AGPAT1 STX1A ANXA4 LYPLA2 NIF3L1 RPLP0 RPS12 FIBP FKBP1A SLC6A7 RRAGA GABRA1 ELOB TXNDC17 OSBPL1A VIM CD82 HNRNPDL FAM171B PRUNE2 TMED10 CLTB LCP1 HNRNPR CPLX2 PVR PYCR3 MT-ATP8 GART SLC9A6 CLIC4 SNPH PSMA2 NDUFAF3 UBE2D3 STXBP6 EXOC7 SLC25A13 TANC2 GRIN2B CPT2 NCS1 CAPS ARHGDIB BSN RTN4RL2 VAMP2 CAMK4 SYNCRIP DLG1 EFHD2 C1QBP ISOC1 QKI OPCML DCUN1D1 FABP3 PLLP YBX1 ATAD1 DYNLRB1 PRPSAP1 DBN1 TUBB2A PPM1H PTK2B SPTBN4 HACL2 IGSF21 STAT1 TMOD1 GFAP APP HDGFL2 IQSEC2 PRUNE1 PACSIN2 ANXA1 TCEAL3 APLP2 PPP2R2D CDC42BPB RPS16 TKFC EIF4E SLC27A4 PSMB7 TRAPPC9 AQP4 SAA1 MTCL3 GRIA2 OLFM1 EDF1 SLC8A1 SCARB2 SDR39U1 PDK2 AGPAT3 CA1 SRC RPL17 FAM162A CLSTN1 ALB GDAP1 DLG2 MAP2 STRN4 FDXR GPM6A DIAPH1 RAB39B GYG1 NT5C2 NUMB PPFIA2 PCLO RPL27A DDAH2 PTK2 TJP2 TIPRL TTC9C RAB33B PLCB1 MTHFD1 CACNA2D3 ATP2C1 LARS1 TTYH1 ATPAF1 AGFG1 PCCB MTMR1 MFN2 RAB3GAP1 INPP4A SFN

Column: 41467_2024_52297_MOESM6_ESM.xlsx-Tau_Interactor_analysis-Human_Tau_Interactors_N_261; 41467_2024_52297_MOESM7_ESM.xlsx-Atleast3_TauInteractors_261-gene; 41467_2024_52297_MOESM7_ESM.xlsx-Tau_Interactor_analysis-Human_Tau_Interactors_N_261
Genes (261): RPL38 RPL17 AK1 SEPTIN6 RPS10 DDX3X COPS4 YWHAE HNRNPA1 RPS5 PSMD2 RPS25 GFAP HNRNPR PDAP1 RPL35A RPS3 RPS13 HSPD1 EIF4H CAPZA1 RPL24 PSMD12 NSF PSMD4 RPL19 EEF1B2 DNM1 SSB RPS17 GAPDH PSMD11 UBAP2L HSPA9 RPL30 RPL28 DDX1 AP3B2 KIF5C MAPT RPS11 HNRNPK EIF4A2 PARP1 AP2A2 LANCL1 WDR1 EIF2S2 TUBB3 PABPC1 PSMC3 SCRN1 MYH10 AP1B1 EEF1G PRDX2 NPM1 TRIM28 EDF1 APP RPS8 SRSF3 YWHAG RPS20 HSP90AB1 DHX9 FARSB TLN2 SNRPD3 DCTN2 NAPB RPL32 EIF4G1 CCT3 TUBB4A SSBP1 ENO1 CCT2 USP5 RPL11 PSMD14 RAN P4HB EPB41L3 LRRC47 UBA1 ACTB TUBB4B SNRPD2 NMT1 PIP4K2B RPS2 HNRNPM TAF15 PCBP1 RPS16 PSMD8 CNDP2 PEA15 HNRNPU COPS3 DDX17 FUS RPL23A EIF2S3 LANCL2 IDH2 RPL35 RPS4X RTN1 TUBA4A YBX1 RPL22 RUVBL2 EIF2S1 AARS1 CAMK2B SPTAN1 EIF5A PSMD3 RPL13A CCT8 STXBP1 RPS18 PTBP1 STRAP RPL13 RPLP0 RPS19 VAMP2 TUBA1B HNRNPC RPL3 PIN1 SEPTIN7 EEF1A1 AP2M1 YWHAB MYL6 TUBA1A FSCN1 RPL15 CCT7 YWHAZ MAP2 SFPQ ACTG1 SEPTIN11 PDIA3 RPL36 RPS14 APOE RPS9 ACTBL2 MAP1B FASN EIF3E RPL26 HSPH1 PSMC1 RPLP2 PIP4K2A RBMX HNRNPA0 RAB8B DDX5 PPP2R2A HNRNPA2B1 NONO RPL12 RUVBL1 HNRNPA3 HSPB1 G3BP1 PSMC4 DNM2 GPI ATP5F1A RPL29 TUBB2B RBM3 RPS7 TUBB MAP4 RPL18A SERBP1 TSLIG3B NUCLEOLIN CIRBP PSMD13 SYNJ1 YWHAQ RPL8 TUFM RPL31 VIM PGAM1 PSMC5 PPP2R1A DDB1 RPL23 SYNCRIP EEF2 EIF4A1 ITIH2 CCDC124 SNRPA PSMC2 SYN1 LDHA FHL1 HSP90AA1 STX1B CCT4 HSPA8 RPL7A SEC22B PABPC4 HNRNPD CDK5 RPS27A RPS3A RAB2A RPL34 RPL14 PA2G4 PFKP XRCC5 SRP14 RPL27 CAPRIN1 PPIB TCP1 HSPA12A RPL21 RPS6 HSPA5 PSMD1 EEF1A2 RTN4 RPL4 FKBP3 RPL27A RPL6 EWSR1 XRCC6 CCT6A PPIA SET CAMK2D RPL5 MYH9 ILF3 RPS23 APEX1 YWHAH RPS24 RPL7 KIF5B CFL1 RPL10A

Column: 41467_2024_52297_MOESM6_ESM.xlsx-APP_Interactor_analysis-hAPP_Interactors_STRING_DB; 41467_2024_52297_MOESM7_ESM.xlsx-STRING_APP243-node; 41467_2024_52297_MOESM7_ESM.xlsx-APP_Interactor_analysis-hAPP_Interactors_STRING_DB
Genes (242): PLTP GULP1 APCS MAPK8IP1 SAA1 SLC25A4 SAA2 NTRK1 APBA1 A2M TNS3 SYP SRSF6 CNTN1 EXOC6 ITGB1 APOB LPL GNB1 HSPG2 HMOX2 MAPT NUMBL PRNP PLB1 LRP1B AP4B1 PLA2G7 APBA3 MSR1 DBI EPHB2 APOA1 PSENEN KNG1 LRP2 GNG2 APBB1 APOC3 TRPC6 CNTN5 SLC40A1 CASP6 LSR APOC1 CNTN2 VLDLR PCOLCE AGT NMS SELENOS PPID NOTCH1 BIN1 MAPK8IP2 GRIN2A ITM2B VANGL2 DHFR LRP8 ANXA1 ANKS1B GSK3A SPON1 CD74 ENO1 HSPA8 KLC4 TM2D1 HSPA4 STUB1 DRD3 APPBP2 SAA4 GRIN1 GSAP RELN DAB2 KLK6 HSD17B10 APOA2 APOA4 TREM2 CLU SORT1 ACHE NCSTN UCHL1 TOMM40 HDLBP APBB3 TMCC2 MAPRE1 NAE1 SFTPC IDE UBL4A PF4 CORT PRSS2 EVL APOC4 APOL1 KLC2 COL25A1 GSN NUCB1 AP4S1 SERPINA3 TGFB2 C3 ITGA2B APOBR MXI1 FCGR2B KLC1 PMCH TIMM23 HPR NGFR APOO HOMER3 APH1A RTN4R LPA PRSS3 KLC3 AP4M1 CLSTN1 LILRB2 PEX3 FGA HSPD1 STX1A APOM NUMB GRIN2B H1-0 NOTCH2 GET4 APOH SHC1 UBA3 AGER STAT3 GNAI2 UBQLN1 PITRM1 PRMT1 FPR2 EGFR DISC1 SOD1 APOA5 PON1 LRP4 EP300 PPBP CETP LRP1 CD44 FMR1 VAC14 CREBBP SNCA BGN APOF FBLN1 GRB2 TWF1 BAG6 CALR LCAT APLP2 IAPP NRXN1 ELAVL4 APOE APPL1 PCYOX1 SEMA3A NF1 CNTN4 GSK3B TNFRSF21 PRKN NEFL PSEN1 CRYAB TGFB1 KAT5 SORL1 ADRB2 LCN2 APBB2 CD47 FAM20C SGTA JUN CDC50A TNRC6B AP4E1 APP PIKFYVE GAPDH PPIF BLMH CARM1 LDLR SAA2-SAA4 MAPK1 FGB DEFB103A CASP3 PRSS1 PLG CHRNA7 DAB1 SST F11 LIPC CST3 APBA2 TTR LDLRAD3 BACE1 MAPK3 MAP3K5 NMU MAPK8 PDIA3 CCL23 FYN MCM2 GPC1 NTN1 TARDBP OLFM1 CNTN3 LRP10 GET3 APOC2

Column: 41467_2024_52297_MOESM7_ESM.xlsx-PV_SS_LEC-TAU_INTERACTOR
Genes (102): NAPB KIF5C HNRNPK SSB HSP90AA1 TUBB3 PRDX2 HSPA8 P4HB PDIA3 HSPD1 PPP2R1A VIM MAP1B YWHAG RPL27 HSPB1 YWHAH TUBB4B NUCLEOLIN RPL31 DHX9 DDB1 ACTBL2 NSF SEPTIN11 PSMD3 AP3B2 RPL29 CFL1 ENO1 CCT3 SPTAN1 RPS24 TUBA1A AP2M1 YWHAB YWHAQ FASN EIF4A1 UBA1 RPS20 LDHA RPS5 RPL10A EWSR1 PDAP1 YWHAZ PIP4K2B YWHAE SEPTIN6 RPL19 LANCL2 USP5 RPL13 TUFM ACTB MAP4 RAB2A GAPDH RPS3A RPS3 CCT8 RPL32 VAMP2 LANCL1 RPS4X RPS9 HSP90AB1 RPS27A RPLP0 SFPQ EEF1G PGAM1 HNRNPA2B1 TUBA4A CDK5 CAMK2B SEPTIN7 RPL12 CAMK2D RPS16 PPIA RPL26 RTN4 DNM1 TUBB4A COPS3 MAP2 HSPH1 SYNJ1 EIF4A2 RPS25 MYH10 YBX1 MAPT RPS2 SYN1 RTN1 PCBP1 EEF2 AK1

Column: 41467_2024_52297_MOESM7_ESM.xlsx-PV_SS_LEC-APP_INTERACTOR
Genes (32): GNAI2 KLC1 CRYAB STX1A SLC25A4 HSPA4 NEFL BIN1 APOO SNCA TARDBP ENO1 HSPD1 MAPK3 PDIA3 STUB1 SORT1 GNG2 OLFM1 GRIN2A MAPK1 GRIN1 GSK3B GNB1 ANKS1B NUMBL SYP GAPDH MAPT CLSTN1 HSPA8 CNTN1
